Paper: PMC6032645
Source: Rummagene, which extracts columns of genes from supplementary tables. Genes are given as human symbols even where the study used another organism, and not in the table's order.

Column: PD2018-5651435.nxml--Locus
Caption: designated as Parkinson disease-13 locus (PARK13). No mutations in other PD-related genes was identified (**Table 1**)  List of sequence variants identifiedPARK8hetPAKK2PARK17PARK6homPARK9PARK15SLC52A3PARK10PARK11PARK13PARK18
Genes (9): HTRA2 EIF4G1 FBXO7 VPS35 LRRK2 PINK1 ATP13A2 GIGYF2 SLC52A3
